Gene lists read by software from the paper's tables and supplementary files (Rummagene). Names were converted to human gene symbols, whatever the organism studied; row order is not kept.

Genes (53): ADH1B, AGER, AGR3, AKR1B10, AQP4, C4BPA, CA4, CDC20, CHRDL1, CLDN18, CLEC3B, CPB2, CTHRC1, CYP4B1, EDNRB, EMCN, FABP4, FAM107A, FCN3, FHL1, FMO2, FOSB, GJB2, GREM1, HBA1, HSD17B6, INMT, KRT6A, LRRK2, MAMDC2, MARCO, MCEMP1, MMP1, MMP12, MT1M, PEBP4, PGC, PLA2G1B, PPBP, RRM2, SCGB1A1, SCGB3A2, SFTPA1, SFTPC, SFTPD, TCF21, TMEM100, TNNC1, TPX2, TTK, UBE2C, VEGFD, WIF1
Column: 12672_2025_3689_MOESM1_ESM.docx-0-id

Genes (9): AKR1B10, CHRDL1, FCN3, MMP12, PEBP4, PLA2G1B, PPBP, VEGFD, WIF1
Column: 12672_2025_3689_MOESM1_ESM.docx-1-id

Paper: PMC12748480
